Paper: PMC12540424
Gene lists read by software from the paper's tables and supplementary files (Rummagene). Names were converted to human gene symbols, whatever the organism studied; row order is not kept.

Column: Table2.docx-0-Specificity
Genes (16): CCR4 CCR6 CCR7 CD4 CD69 CD8A CXCR3 ENTPD1 HAVCR2 IL17A IL2 IL7R LAG3 LAMP1 NT5E TNF
